Gene lists read by software from the paper's tables and supplementary files (Rummagene). Names were converted to human gene symbols, whatever the organism studied; row order is not kept.

Genes (9): ANKRD11, C2, C3, C4A, C5, C6, C7, C9, CD6
Column: molecules-30-03166.nxml-Table_7-Sample_ID_1

Paper: PMC12348458
